Paper: PMC10884193
Gene lists read by software from the paper's tables and supplementary files (Rummagene). Names were converted to human gene symbols, whatever the organism studied; row order is not kept.

Column: fcimb-14-1342856.nxml-Table_1-Name
Genes (3): EXOSC10, EXOSC2, EXOSC9
